Gene lists read by software from the paper's tables and supplementary files (Rummagene). Names were converted to human gene symbols, whatever the organism studied; row order is not kept.

Genes (10): RAB32, CFH, PRRX1, ITGA5, ITGA8, CD99, COL6A3, LAMB1, GLI2, MGAT2
Column: 12672_2023_Article_805.nxml--circRNA
Caption: B cells including CD19 and CD79A, and biomarkers of dendritic cells in BRCA (Table **4**)  Correlation analysis between PIK3CD and biomarkers of immune cells in BRCA determined by GEPIA databaseB cellCD79ACD8 + T cellCD8BCD4 + T cellM1 macrophageIRF5PTGS2M2 macrophageVSIG4MS4A4ACCR7Dendritic cellHLA-DQB1HLA-DRAHLA-DPA1CD1CNRP1ITGAX

Genes (13): ITGAX, MS4A4A, HLA-DQB1, HLA-DRA, IRF5, PTGS2, CD1C, CCR7, CD8B, CD79A, HLA-DPA1, VSIG4, NRP1
Column: 12672_2023_Article_805.nxml--Immune_cell

Paper: PMC10589178
